Paper: PMC9293777
Source: Rummagene, which extracts columns of genes from supplementary tables. Genes are given as human symbols even where the study used another organism, and not in the table's order.

Column: mmc2.xlsx-RNA_targets-Unnamed_3
Caption: Table S1
Genes (1819): AAGAB AAMP AARS2 ABCB1 ABCE1 ABHD10 ABHD3 ABI2 ABL1 ABL2 ACAA2 ACACA ACAD10 ACAD9 ACADM ACCS ACIN1 ACOX1 ACSL3 ACSS2 ACTR10 ACTR3 ACYP2 ADAM12 ADAM17 ADAM23 ADAM9 ADAMTS2 ADAMTS3 ADAMTS6 ADAMTSL4 ADCK2 ADD3 ADGRA2 ADGRB1 ADK ADPRH AEBP2 AFF3 AFTPH AGGF1 AGL AGO2 AGPAT5 AGPS AGTPBP1 AHCTF1 AHCYL1 AHDC1 AHI1 AHSA1 AIFM1 AKAP1 AKAP10 AKAP11 AKAP8L AKAP9 AKNA AKT2 AKT3 ALDH18A1 ALDH2 ALDH9A1 ALS2 AMDHD2 AMPH ANAPC4 ANK3 ANKDD1A ANKIB1 ANKRD13C ANKRD28 ANKRD36 ANKRD46 ANKS3 ANO1 ANP32A ANTXR1 ANXA3 ANXA7 AP2M1 APAF1 APBA3 APBB1 APC2 APH1A API5 APLP2 APPL1 APRT APTX AQP8 ARAP2 ARFGEF1 ARHGAP11A ARHGAP11B ARHGAP12 ARHGAP17 ARHGAP18 ARHGAP21 ARHGAP29 ARHGDIB ARHGEF1 ARHGEF10 ARHGEF12 ARHGEF4 ARHGEF9 ARIH2 ARK2C ARL5B ARL8A ARMC8 ARRDC3 ARV1 ASCC3 ASF1A ASPH ASPM ASTN1 ATAD1 ATAD2 ATE1 ATF1 ATF2 ATG4C ATG4D ATL2 ATL3 ATM ATOX1 ATP10D ATP11A ATP13A3 ATP2A2 ATP2B3 ATP5PD ATP6V0A2 ATP6V1G1 ATP6V1H ATP8A2 ATP9A ATPAF1 ATPAF2 ATR ATRNL1 ATRX ATXN2 ATXN7 AVL9 AZI2 AZIN1 B3GALNT2 B3GNT2 BAG4 BAIAP2 BBS2 BCAS3 BCCIP BCL2L12 BCL2L13 BCL7B BCOR BDP1 BHLHE40 BICC1 BICD2 BIRC6 BIRC7 BLOC1S5 BLOC1S6 BLTP3B BLZF1 BMAL1 BMP2K BNC2 BNIP2 BNIP3L BRCA1 BRCA2 BRD7 BRIX1 BROX BRWD3 BSDC1 BTAF1 BTBD1 BTBD3 BUB1 BZW1 C1RL CA9 CACHD1 CACNA1H CACNA2D1 CACNB4 CADM1 CADPS2 CALCOCO1 CALCOCO2 CALM2 CALR CALU CAMK2D CAMKK2 CAMTA1 CANX CAP2 CAPN15 CAPN5 CAPZA1 CAPZA2 CARMIL1 CARS2 CASK CASKIN2 CASP3 CASP7 CAST CATSPER1 CBX1 CCDC106 CCDC12 CCDC136 CCDC137 CCDC14 CCDC142 CCDC28A CCDC47 CCDC50 CCDC62 CCDC74B CCDC88A CCDC93 CCNA2 CCNE1 CCNE2 CCNL2 CCNT2 CCP110 CCPG1 CCR6 CCT4 CCT6A CD163L1 CD200 CD22 CD27 CD2AP CD63 CDADC1 CDC14B CDC16 CDC25A CDC25C CDC40 CDC42BPA CDC42BPB CDC42SE2 CDC45 CDC7 CDCA2 CDH1 CDH12 CDH6 CDK11A CDK11B CDK14 CDK19 CDK5RAP2 CDKN1B CDON CECR2 CELSR1 CELSR3 CENATAC CENPE CENPF CENPQ CENPU CEP135 CEP152 CEP170 CEP250 CEP350 CEP43 CEP55 CEP57 CEP70 CEP72 CEP85 CEP89 CEP97 CERK CERS5 CFLAR CGNL1 CHD1 CHD1L CHD2 CHD3 CHD5 CHD7 CHEK1 CHEK2 CHFR CHGB CHM CHML CHMP4A CHN1 CHTF18 CHUK CIAO3 CILK1 CKLF CLASP2 CLCC1 CLCN3 CLINT1 CLIP4 CLK1 CLOCK CLSPN CLTCL1 CMIP CMTM3 CMTM6 CNIH4 CNKSR1 CNKSR3 CNOT4 CNTNAP3 COBLL1 COG4 COG6 COL12A1 COL13A1 COL4A1 COL5A2 COL6A3 COLGALT1 COPG1 COPG2 COPS2 COQ2 COQ7 COX19 COX7A2L CPM CPNE1 CPNE8 CPSF3 CPT1B CRAT CRBN CREB1 CREB3L2 CREB5 CREM CRIM1 CRKL CRLS1 CRNKL1 CRY1 CRY2 CRYZL1 CSAD CSE1L CSGALNACT2 CSMD1 CSMD2 CSMD3 CSNK1D CTBP1 CTDP1 CTNNAL1 CTNNBL1 CTNND2 CTPS2 CTR9 CTU1 CTU2 CUEDC2 CUL2 CUL4B CUL5 CYB5D1 CYB5R4 CYB5R5 CYBRD1 CYP27B1 CYP2D7 CYP4F12 CYRIB CYTH1 DAAM1 DAB2 DAGLA DARS2 DBI DBN1 DCBLD1 DCK DCLRE1A DCP2 DCTN5 DCTN6 DCUN1D5 DDHD2 DDR2 DDX1 DDX24 DDX3X DDX46 DDX52 DECR2 DEK DENND5B DENND6B DENR DEPDC1 DEPDC1B DET1 DGKA DGKH DHFR DHX32 DHX36 DHX57 DIAPH3 DIMT1 DIP2A DIS3 DIS3L DKC1 DLAT DLD DLST DMTF1 DMTN DMXL1 DMXL2 DNAAF4 DNAH11 DNAJA1 DNAJA2 DNAJB9 DNAJC10 DNAJC13 DNAJC21 DNAJC9 DNHD1 DOCK1 DOCK10 DOCK3 DOCK7 DONSON DPY19L1 DPY19L2 DPY19L3 DPY19L4 DRC3 DSCC1 DSG2 DST DTL DTNA DUSP10 DYNC1LI2 DYNC2H1 DZIP3 EAPP EBAG9 EBNA1BP2 ECD ECHS1 EDEM3 EDIL3 EEA1 EGFL7 EGFLAM EHBP1 EIF2A EIF2AK4 EIF2B5 EIF2S2 EIF3E EIF4A2 EIF4ENIF1 ELAC1 ELF1 ELF2 ELK3 ELK4 ELL2 ELMO2 ELMO3 ELOA ELOC ELP3 ENAH ENOPH1 EP400 EPB41 EPB41L2 EPB41L3 EPC2 EPHA2 EPHA6 EPHB6 EPHX1 EPN2 EPRS1 ERBB3 ERBIN ERC2 ERCC4 ERCC6 ERGIC2 ERMAP ESRP2 ETFA ETV1 ETV3 EVI5L EWSR1 EXO1 EXOC2 EXOC5 EXOSC10 EXOSC8 EXT2 EZH2 FAF1 FAM111A FAM114A1 FAM120A FAM13C FAM169A FAM199X FAM3C FAM81A FAM91A1 FANCD2 FANCI FANCM FARP1 FAS FASTKD3 FAT2 FBLN1 FBN1 FBN2 FBXL4 FBXO11 FBXO34 FBXO5 FBXW11 FCHSD2 FECH FER FEZ2 FGF12 FGFR2 FH FHIP1A FHIP2A FIP1L1 FKBP3 FLT4 FMR1 FNBP1L FNBP4 FNDC3A FNIP2 FNTA FOXP1 FPGT FRAS1 FREM2 FRMD5 FRMD6 FRS2 FRYL FUBP3 FUNDC1 FUT1 FXR1 FYCO1 FYTTD1 FZD6 G2E3 GABRA5 GAK GAL3ST4 GALC GALNT16 GALNT2 GANC GAR1 GCAT GCLC GCOM1 GDE1 GFM1 GFM2 GGNBP2 GGT1 GHITM GKAP1 GLB1 GLOD4 GLRB GLT8D1 GMCL1 GNAS GNB4 GNB5 GNE GNL2 GNL3 GNPAT GNPDA2 GNPTAB GNPTG GOLGA1 GOLGA2 GOLGA4 GOLGA5 GOLGB1 GOLIM4 GOLM1 GOLM2 GOLPH3 GOLPH3L GOPC GPATCH2 GPATCH4 GPC3 GPHN GPN3 GPR107 GPR137B GPR137C GPR158 GRAMD1C GREB1L GRID2 GRID2IP GRIPAP1 GSAP GSG1 GSTCD GTF2A1 GTF2B GTF2H3 GTF2IRD1 GTF3C3 GTF3C4 GUCY1B1 H2AZ2 HACE1 HAUS3 HAUS4 HAUS6 HAUS7 HBEGF HCFC2 HDAC8 HDAC9 HDGFL3 HEATR1 HEATR5A HECTD2 HELLS HELZ HERC2 HEXB HIF1A HIGD1A HIP1 HIPK3 HIVEP1 HLTF HMCN1 HMGA2 HMGB1 HMGB2 HMGCS1 HMMR HNRNPA0 HNRNPA2B1 HNRNPAB HNRNPH2 HNRNPH3 HNRNPLL HNRNPM HNRNPR HNRNPU HOMER1 HOXA10 HPRT1 HPS5 HSD17B4 HSDL2 HSP90B1 HSPA14 HSPA4 HSPD1 HSPH1 HTATSF1 HUS1 HYCC1 HYI HYOU1 IARS2 IBTK ICE2 IDE IDH1 IDI1 IFI16 IFI44 IFNAR1 IFNGR1 IFT54 IFT74 IFT81 IGDCC4 IGF1R IK IL17RC IL6ST INO80 INO80B INPP4B INPP5F INSIG1 INTS10 INTS2 INTS7 INTS8 INVS IPO5 IPO8 IQCB1 IQCE ISOC1 ITCH ITFG1 ITGB1 ITGB4 ITGBL1 ITPR1 ITPRID1 ITSN1 IVD IVNS1ABP IWS1 JAG1 JAM3 JMY JRKL KALRN KAT6A KATNB1 KBTBD2 KCNK1 KCNN4 KCNQ5 KCTD10 KCTD15 KCTD3 KCTD9 KDM1A KDM1B KDM2A KDM3B KDM4A KDM4B KDM5A KDM6A KDM6B KDM7A KHDRBS3 KIDINS220 KIF11 KIF13A KIF13B KIF14 KIF16B KIF20B KIF23 KIF2A KIF3A KIF4A KIF7 KIFAP3 KLC1 KLC2 KLF12 KLHDC10 KLHL12 KLHL2 KLHL20 KLHL4 KLHL5 KMT2C KPNA3 KPTN KRAS KRIT1 KRR1 KRT85 L2HGDH LAMA1 LAMB1 LAMP2 LAMTOR5 LARS1 LARS2 LBR LCMT1 LCTL LEPROT LGALS8 LIMA1 LIN54 LIPT1 LMAN1 LMBRD2 LMNB1 LMO7 LNP1 LNX2 LRCH1 LRCH3 LRP4 LRP6 LRRC23 LRRC47 LRRC4C LRRCC1 LRSAM1 LSM14A LSM14B LTBP1 LTBP2 LTBP4 LTN1 LTV1 LUC7L3 LYN LYRM4 LYST MAGEA11 MAGEH1 MAGI2 MAK16 MAMDC4 MAN1A1 MAN1B1 MAN2B1 MAN2C1 MAOB MAP2K5 MAP3K2 MAP3K20 MAP4K2 MAP4K3 MAP4K4 MAP4K5 MAPK14 MAPK8 MARK1 MAST1 MAT2B MATN2 MATR3 MBD2 MBIP MCM3AP MCM8 MDM2 MDN1 ME2 MECP2 MED1 MED12L MED13L MED20 MED4 MEF2A MEF2B MEIS1 MESD MET METAP1 METTL2B METTL3 METTL9 MEX3C MFAP1 MFAP2 MFN1 MFSD11 MGAT5B MIB1 MIB2 MICAL2 MICAL3 MICU1 MIEF1 MINDY2 MITF MLEC MLLT10 MMP16 MMP17 MOB1A MOB1B MOB4 MOCS2 MON2 MORC3 MORC4 MPC2 MPHOSPH9 MPP7 MPV17 MRE11 MRPL1 MRPL3 MRPL30 MRPL52 MRPS10 MRPS16 MRPS31 MRTFB MSH2 MSH6 MTARC2 MTCH2 MTDH MTERF3 MTHFD1L MTHFD2 MTHFS MTMR1 MTMR12 MTMR3 MTMR6 MTO1 MTOR MTUS1 MYCBP2 MYEF2 MYH14 MYO18A MYO1D MYO5A MYO5B MYO9A MYOF MYOM3 N4BP1 N4BP2 N4BP2L2 NAA15 NAA16 NAA35 NAALAD2 NAP1L1 NAP1L4 NAPG NARS1 NASP NBEA NBEAL1 NBN NBR1 NCAPG NCAPG2 NCKAP1 NCOA2 NCOA5 NCOA6 NCSTN NDRG2 NDST2 NDUFS1 NDUFV1 NDUFV2 NEB NEDD1 NEDD4 NEDD4L NEK1 NEK10 NEK11 NEK4 NEK7 NELFB NEMP1 NET1 NEURL4 NF1 NFAT5 NFKBID NFRKB NFS1 NFX1 NFXL1 NHEJ1 NHLRC2 NIPSNAP2 NLN NLRP1 NMD3 NMT2 NOL11 NOLC1 NOM1 NOMO1 NOSTRIN NPAS2 NPR2 NPTN NR1D2 NR1I2 NR3C1 NRBF2 NSD2 NSD3 NSMCE1 NSMCE2 NSMCE4A NSUN2 NTMT1 NTN4 NUBP1 NUCB2 NUCLEOLIN NUDT21 NUDT3 NUP210 NUP50 NUP88 NUSAP1 OAF OBSCN ODF2 OPA1 OPCML ORC4 ORC6 ORMDL3 OSBP2 OSBPL1A OSBPL3 OSBPL5 OSBPL6 OSBPL8 OSBPL9 OSMR OTUD7B OXSR1 P2RY11 P3H2 P4HA3 PACC1 PACSIN2 PAFAH1B2 PAIP1 PAK1 PAK3 PALM2AKAP2 PALS1 PAM PANX1 PAPOLA PAPOLG PAPPA2 PARP8 PATJ PATL1 PAX7 PAXBP1 PBLD PBRM1 PCGF1 PCGF5 PCIF1 PCM1 PCMT1 PCNT PCNX2 PCOLCE2 PDE10A PDE5A PDE7A PDGFC PDGFD PDGFRA PDHA1 PDRG1 PDS5A PDS5B PDZD8 PELI1 PELI3 PELP1 PER3 PEX12 PEX5 PFDN2 PFKFB4 PFKL PGGT1B PGM2 PHACTR1 PHAX PHF10 PHF14 PHIP PHKA1 PHTF2 PHYH PIGK PIGX PIK3C3 PIK3CB PIKFYVE PITRM1 PKN2 PKNOX1 PLA2R1 PLAA PLAG1 PLAT PLCB2 PLEKHA1 PLEKHA2 PLEKHA3 PLEKHA5 PLK4 PLPP3 PLS1 PLS3 PLSCR1 PLXNA2 PLXNB3 PM20D2 PNPLA4 PNPT1 POFUT3 POGLUT2 POGLUT3 POLA1 POLB POLD3 POLD4 POLG POLQ POLR1B POLR3B POLR3E POMT1 PPAN PPAN-P2RY11 PPARG PPARGC1B PPAT PPFIA1 PPFIBP1 PPFIBP2 PPHLN1 PPIL4 PPIP5K2 PPOX PPP1CB PPP1R12B PPP2R1A PPP2R2A PPP2R2B PPP2R2D PPP2R5A PPP2R5B PPP4R2 PPP4R3A PPP4R3B PPP4R4 PPP6R3 PRAME PRDM8 PRDX1 PRKAR1A PRKCI PRKCZ PRKD1 PRKD3 PRKRIP1 PRNP PRRC1 PRRC2C PRSS23 PSEN1 PSMA5 PSMD5 PSTPIP2 PTAR1 PTBP3 PTK2 PTN PTP4A1 PTPA PTPDC1 PTPN11 PTPN12 PTPN13 PTPN2 PTPRE PTPRG PTPRH PTPRM PUS7 PWP1 PWP2 PWWP2A PYY QKI QPCTL R3HDM1 R3HDM2 RAB1A RAB23 RAB3GAP2 RABEPK RABGAP1 RACGAP1 RAD17 RAD21 RAD23B RAD51C RAE1 RAI14 RALBP1 RALGAPA1 RALGAPA2 RANBP17 RANBP2 RANBP9 RANGAP1 RAPGEF6 RAPGEFL1 RASA1 RASA2 RB1 RBL1 RBL2 RBM24 RBM26 RBM27 RBM39 RBM41 RBM47 RBM6 RBM7 RBMS1 RC3H2 RCAN3 RCHY1 RCN2 RDH10 RDM1 RDX RECK RECQL REL REST REV1 REV3L RFC4 RFFL RFX3 RGPD3 RGPD4 RGS17 RGS2 RGS7 RHBDD3 RHBDF1 RHPN2 RICTOR RIF1 RIMS3 RIN2 RIPK1 RIT1 RNASEH1 RNF11 RNF138 RNF166 RNF19A RNF2 RNF20 RNF217 RNF41 RNF6 RO60 ROCK2 ROR1 RPA1 RPAP3 RPGRIP1L RPIA RPL27 RPN2 RPRD1A RPS6KA4 RPS6KA6 RRBP1 RRM2B RRN3 RSBN1 RSPH3 RSPRY1 RSRC2 RTCA RUFY1 RUFY2 RUMY4 RYBP RYK SAMHD1 SART3 SBDS SBF2 SBNO1 SCAF11 SCAF8 SCAMP3 SCAPER SCARB2 SCFD1 SCOC SCPEP1 SCRN3 SCUBE2 SDCBP SDHB SDK1 SEC14L1 SEC23A SELENOK SELENOO SEMA3C SEMA3E SENP5 SENP6 SERBP1 SERTAD4 SESTD1 SETD7 SETDB2 SF3B1 SFI1 SFMBT1 SFMBT2 SFSWAP SGCB SGCE SGMS2 SGPL1 SGTB SH3BP5 SH3GLB1 SHCBP1 SHISA4 SHPRH SHQ1 SHROOM2 SIK3 SIN3A SIN3B SIPA1L1 SKP1 SKP2 SLAIN2 SLC12A4 SLC12A9 SLC1A4 SLC22A12 SLC22A5 SLC25A12 SLC25A35 SLC27A5 SLC2A6 SLC30A5 SLC30A9 SLC35B1 SLC35B3 SLC35E1 SLC35F5 SLC35G1 SLC36A1 SLC37A1 SLC37A3 SLC39A4 SLC39A6 SLC39A9 SLC44A1 SLC49A4 SLC4A1AP SLC4A3 SLC4A5 SLC4A7 SLC66A3 SLC71A2 SLC7A11 SLC7A6 SLF2 SLMAP SLTM SLU7 SMAD2 SMARCA1 SMARCA2 SMARCAD1 SMARCC1 SMARCC2 SMARCD3 SMARCE1 SMC1B SMC2 SMC3 SMC4 SMC5 SMCHD1 SMG1 SMS SNAP23 SNAPC1 SNRNP27 SNRPA1 SNRPD1 SNX15 SNX2 SNX22 SNX25 SNX4 SNX7 SORBS2 SORL1 SOS1 SOS2 SOX6 SP100 SP110 SP140 SP3 SPAG7 SPATA7 SPATS2L SPG21 SPG7 SPIN1 SPIRE1 SPPL2B SPRED1 SPTB SRBD1 SRGAP1 SRP9 SRPK2 SRRM1 SRSF4 SRSF5 SRSF6 SRSF8 SSB SSC5D SSNA1 SSX2IP ST3GAL3 STAG1 STAM STAM2 STAMBPL1 STAT3 STAU2 STIM2 STK17B STK26 STK32B STRBP STT3B STX17 STX18 STX2 STX3 STX7 STXBP5 STYK1 SUCLA2 SUN1 SUPV3L1 SUSD4 SUZ12 SVIL SWAP70 SYBU SYF2 SYNCRIP SYNE1 SYNE2 SYNRG SYT3 SYTL2 TAB3 TAF1 TAF15 TAF1B TAF2 TAF5 TAFA3 TANC1 TANK TAOK1 TAOK2 TAOK3 TARDBP TARS1 TBC1D15 TBC1D2 TBC1D23 TBC1D25 TBC1D8 TBC1D9 TBKBP1 TBL1XR1 TBX6 TCEA2 TCF12 TCF4 TCHP TCN2 TDRD3 TENT2 TENT4B TEX2 TFAM TFCP2 TFDP2 TFG TFPT TGFBR2 TGM4 THAP1 THBS3 THOC2 THOC7 THUMPD1 TIAM1 TIMCC TIMM50 TIPIN TIRAP TJP2 TKT TLCD3A TLE3 TLK2 TM2D3 TM9SF3 TMED9 TMEFF1 TMEM106B TMEM106C TMEM123 TMEM128 TMEM131 TMEM161A TMEM168 TMEM187 TMEM237 TMEM38A TMEM44 TMEM52 TMEM9 TMF1 TMOD3 TMPO TMTC2 TMTC3 TMTC4 TMX1 TNC TNFRSF10C TNIK TNKS TNKS2 TNPO1 TNRC6A TNRC6B TNS3 TOB1 TOP2A TOP2B TOPBP1 TOR1A TOR1AIP2 TP53 TP53BP1 TPP2 TPR TRA2A TRA2B TRAF5 TRAFD1 TRAPPC10 TRAPPC6A TRAPPC6B TRDMT1 TRIM23 TRIM33 TRIM37 TRIM41 TRIM46 TRIM6 TRIM6-TRIM34 TRIM65 TRIM9 TRMT5 TRMU TRPC1 TRPM7 TSC1 TSC2 TSEN2 TSLIG3B TSN TSPAN14 TSPAN4 TSTD2 TTC21B TTC5 TTLL4 TTPAL TUBD1 TUBE1 TUBGCP3 TUBGCP4 TUT4 TVP23A TXLNB TXN TXNDC16 TXNDC5 U2SURP UAP1 UAP1L1 UBA2 UBA6 UBE2E1 UBE2E2 UBE2J1 UBE3B UBE4B UBR2 UBTD2 UBXN1 UBXN4 UBXN7 UCHL3 UCK1 UGDH UGT8 UHMK1 ULK1 UNC13A UNC93B1 UNG UPF3A USO1 USP1 USP16 USP21 USP24 USP27X USP28 USP30 USP31 USP33 USP34 USP45 USP46 USP47 USP48 USP49 USP53 USP7 USP8 USP9X UTP20 UTP6 UTRN UXS1 VANGL1 VASH2 VAV2 VCL VLDLR VMP1 VPS13A VPS13B VPS13C VPS13D VPS35 VPS36 VPS37A VPS41 VPS45 VPS50 VTA1 WASHC2C WBP4 WDFY3 WDHD1 WDR11 WDR19 WDR26 WDR27 WDR43 WDR48 WDR7 WDR74 WDR75 WDR76 WDSUB1 WIPI1 WNT7B WRNIP1 WSB1 WWC1 WWC2 XPO1 XPO4 XPO6 XPR1 XRN1 XRN2 YAP1 YES1 YLPM1 YRDC YWHAZ YY1 ZBTB20 ZBTB35 ZBTB38 ZC3H12C ZC3H18 ZC3H7A ZC3HAV1L ZCCHC7 ZDHHC21 ZDHHC6 ZFAND1 ZFAND6 ZFC3H1 ZFP91 ZHX1 ZKSCAN5 ZMIZ1 ZMYM1 ZMYM2 ZMYM3 ZMYND10 ZNF165 ZNF169 ZNF184 ZNF236 ZNF24 ZNF28 ZNF280D ZNF281 ZNF292 ZNF326 ZNF335 ZNF343 ZNF37A ZNF407 ZNF41 ZNF445 ZNF511 ZNF557 ZNF568 ZNF577 ZNF589 ZNF607 ZNF608 ZNF638 ZNF639 ZNF652 ZNF664 ZNF670 ZNF696 ZNF75A ZNF770 ZNG1F ZRANB2 ZSCAN20 ZSCAN29 ZSWIM6 ZWILCH ZWINT ZXDC ZZZ3

Column: mmc4.docx-0-Gene_name
Caption: Table S3
Genes (15): ATM BRCA1 DDX3X F2RL2 FMR1 FXR1 HSPD1 OGDH PHF20 RBBP8 TAF15 TARDBP TP53 TSLIG3B ZNF16
